Paper: PMC12427788
Gene lists read by software from the paper's tables and supplementary files (Rummagene). Names were converted to human gene symbols, whatever the organism studied; row order is not kept.

Column: fimmu-16-1650972.nxml-Table_2-Factor
Genes (6): FOXP3, FOXP2, SPI1, IRF4, BATF, FOXO1
